Paper: PMC2946597
Gene lists read by software from the paper's tables and supplementary files (Rummagene). Names were converted to human gene symbols, whatever the organism studied; row order is not kept.

Column: an002e043.nxml--Gene_symbol
Caption: mice at 27 DPN that showed similar increases in message levels for these chemokines (**Table 3**)  Overview of cytokine and chemokine mRNA expression in brain of Plp1tg mice (with >3-fold change)CCL3CCL4CCL8CCR1CRPCXCL10CXCL9IL-4IL-13CCR6CXCL13Spp1
Genes (11): CXCL13 CXCL9 IL4 CXCL10 CCL4 CCR1 CCL3 IL13 CCL8 CCR6 CRP
